Paper: PMC5938365
Source: Rummagene, which extracts columns of genes from supplementary tables. Genes are given as human symbols even where the study used another organism, and not in the table's order.

Column: mmc6.xlsx-Driver_Panels-TAEGET
Caption: See also Tables S1 and **S6**  Table S6. Details of Custom Driver Panels (v3, v5, and v6) and Somatic Alterations in TRACERx Cohort, Related to Figure 1
Genes (207): ABCA1, ABCA13, ABCC5, ADAM23, AHNAK, AKAP13, AKAP9, AKT1, ALK, ANPEP, AP5M1, ARID1A, ASB15, ATM, BAP1, BRAF, BTNL3, CARD11, CCDC6, CCNB2, CCNC, CD27, CD274, CD276, CD4, CD40, CD70, CD74, CD80, CD86, CDKN2B, CEP295, CLOCK, CLTC, CNOT1, COL11A1, CPAMD8, CR1, CSMD3, CUBN, CUL7, DNAH10, DNAH17, DNAH2, DNAH3, DNHD1, EBPL, EGFR, ELOC, EML4, ERBB2, EZR, FAM111B, FAT1, FAT2, FAT3, FBN2, FGFR2, FGFR3, FH, FLT4, FMN2, FPGT, FREM1, FYB1, GALNT7, GCN1, GRB7, HIVEP1, HMCN1, IL10, IL10RB, IL6, KANK3, KCNMA1, KDM5C, KDM6A, KDR, KEAP1, KIF5B, KMT2C, KMT2D, KRT32, LARP1, LMAN2L, LRIG3, LRP1, LRP1B, LRP2, LRRK2, LRTM3, M6PR, MACF1, MAP2K1, MAP2K2, MAST4, MDN1, MED12, MEGF6, MET, MGAM, MLLT10, MSGN1, MSR1, MTOR, MUC16, MUC17, MUC4, MUC5B, MYH3, NAV3, NF1, NF2, NFE2L2, NFRKB, NKX2-1, NLRP12, NNT, NPNT, NSD3, OBSCN, OBSL1, OLFML3, OR4C13, PAMR1, PBRM1, PCLO, PDCD1LG2, PIEZO2, PIK3CA, PITRM1, PKHD1L1, PLCE1, PLEC, PTEN, PTGS2, RADIL, RALGAPA1, RET, RFX5, RHEB, ROR2, ROS1, RPL14, RYR1, SDC4, SDHB, SDHC, SDHD, SDK2, SETD2, SHANK1, SI, SLC34A2, SLITRK6, SMARCA4, SMARCC2, SMG7, SOX2, SPHKAP, SPTA1, SPTBN1, SPTBN4, STAG2, STAT3, STAT5B, STK11, SYNE1, SYNE2, TBX21, TCHH, TENM4, TET2, TFG, TGFB1, TGFB3, TGFBR1, TLN2, TNF, TNFRSF14, TNFSF18, TNFSF4, TP53, TP53BP1, TPM3, TRIO, TRPM3, TRRAP, TSC1, TSC2, TSHZ3, TXNIP, USF3, USH2A, VHL, VMO1, VTCN1, VWA3B, WDFY3, YBX3, YIPF3, ZFHX4, ZNF451, ZNF469, ZNF536, ZNF800, ZNF804A

Column: mmc6.xlsx-SNV_INDEL_DNV-Gene_refGene
Caption: See also Tables S1 and **S6**  Table S6. Details of Custom Driver Panels (v3, v5, and v6) and Somatic Alterations in TRACERx Cohort, Related to Figure 1
Genes (103): ABCA1, ABCA13, AHNAK, AKAP13, AKAP9, AKT2, ANPEP, ATG7, ATM, BAP1, CARD11, CD80, CEP128, CNOT1, COL11A1, CPAMD8, CSMD3, CUBN, DNAH10, DNAH2, DNAH3, DNHD1, FAT1, FAT2, FAT3, FBN2, FGFR3, FH, FLT4, FMN2, GCN1, HIVEP1, IFNA4, IL10RB, KDM5C, KDM5D, KDM6A, KEAP1, KMT2C, KMT2D, LARP1, LRIG3, LRP2, LRRK2, MACF1, MED12, MGAM, MSR1, MTOR, MUC16, MUC17, MUC4, MUC5B, MYH1, MYH4, MYH8, NAV3, NF1, NFRKB, NSD3, OBSCN, OR4C46, PAMR1, PBRM1, PCLO, PIEZO2, PIK3CA, PKHD1L1, PLCE1, PLEC, PTEN, ROS1, SDK2, SETD2, SI, SMARCA4, SPHKAP, SPTA1, SPTBN1, SYNE1, SYNE2, TCHH, TENM4, TET2, TLN2, TNFRSF14, TNFSF18, TP53, TP53BP1, TRRAP, TSC1, TSC2, USH2A, UTY, VHL, VMO1, VWA3B, YBX3, ZFHX4, ZNF469, ZNF536, ZNF800, ZNF804A
